Paper: PMC9935619
Source: Rummagene, which extracts columns of genes from supplementary tables. Genes are given as human symbols even where the study used another organism, and not in the table's order.

Column: DataSheet_1.docx-0-Gene
Caption: 52 PRGs ( **Supplementary Table 1**)  Click here for additional data file
Genes (52): CYCS NOD1 TP63 IL6 GSDMB GPX4 CHMP4A CHMP4C CASP9 IL1B NLRP1 NLRP6 HMGB1 IRF2 NLRP3 PLCG1 IRF1 NLRC4 BAK1 CHMP4B CASP4 NLRP2 TNF GZMB TP53 GZMA CHMP3 AIM2 IL18 SCAF11 CHMP2A CHMP6 TIRAP CASP5 NOD2 CHMP7 PRKACA CASP8 GSDME GSDMA PJVK GSDMD GSDMC BAX CASP3 CHMP2B ELANE NLRP7 IL1A CASP1 PYCARD CASP6

Column: DataSheet_1.docx-1-Gene
Caption: 52 PRGs ( **Supplementary Table 1**)  Click here for additional data file
Genes (40): ICOSLG CD244 BTLA HAVCR2 CD40 TNFRSF18 CD70 TNFRSF9 TIGIT NRP1 VTCN1 IDO1 ADORA2A TNFRSF25 CD44 TNFSF4 CD28 CD27 CD200R1 TNFSF15 CD200 LAIR1 TNFSF14 HHLA2 CD276 CD80 LAG3 CD48 CD86 TNFRSF4 TNFSF9 LGALS9 CD40LG ICOS BTNL2 CTLA4 TNFRSF14 CD274 PDCD1LG2 PDCD1

Column: DataSheet_1.docx-3-Gene
Caption: 52 PRGs ( **Supplementary Table 1**)  Click here for additional data file
Genes (268): FUT2 SSTR2 MMEL1 ST14 CHST11 ERN2 CLEC2B KRT7 KLF5 SPRR3 SDR16C5 TUBB6 PARD6B SACK1H MMP28 HLA-DMA FSTL1 XDH NECTIN4 SCNN1A GBP1 PIM1 COL17A1 HLA-DMB COL8A1 MMP2 CLDN4 PXDN KRT8 LMO7 TMEM92 C1R CXCL8 SLC16A5 SFTA2 ERO1B MUC1 GPR68 SERPINE1 CD300LF MUC4 TACSTD2 RAB31 COL6A3 BCL2L15 MYC GALNT6 FCER1G F11R RNF223 SDCBP2 PLXDC2 PTPRR CYBRD1 COL3A1 TSPAN15 ITGAM SH2D3A NQO1 IL1R1 DUOX2 EFEMP1 CD248 RASAL1 NMU GPRC5A ERBB3 GCKR C3 STX19 SPRR1B PHLDA2 FCGR3A KCNK1 GFPT2 B3GNT3 PLA2G7 DOK4 PLAC8 FA2H IFI16 AKR1B10 RGS10 ST6GALNAC1 ICAM1 CCL18 MILR1 ARL14 GSDMB SOD2 STK17B GCNT3 MROH6 TMT1B TFCP2L1 TMPRSS4 APOL4 VCAN CCN4 S100A14 FAP CXCL9 OCIAD2 SGK1 SFN TLR1 FBN1 FCGR2B MRC2 CST1 MYEOV HLA-DRB5 KLK10 SPRR1A COL5A2 LAD1 LAMB3 TSPAN1 CGN ANXA10 KRT16 MICB CRYBG2 TSPAN8 SPARC PROM1 NNMT ITGB6 FOXQ1 PMP22 LCN2 PPP1R13L CDH11 MUC5B PIGR GPNMB HLA-DRB1 CTSE CLIC4 ATP11C KRT19 HS3ST1 COL15A1 AQP5 ATF3 CHSY1 PLEK2 REPS2 SLC37A2 TNFSF13B CLMP ARL4C ALDH3B1 KCP MSN CCDC80 SLCO4A1 ANOS1 PLPP2 SFRP2 PLS1 DCN F2RL1 ABCC3 CILP2 SEMA4B STYK1 C1orf116 APOL3 CLIC3 MSR1 FOXA2 CYP2S1 BCL2A1 MSLN THBS1 SERPINB5 MFAP5 SRPX2 HLA-DQB1 CD300A HAVCR2 TNFAIP6 FUT6 TRPM4 PROM2 CTSK BNIP5 EPS8L1 HLA-DRA ANXA3 SEMA3C CXCL10 POF1B HKDC1 SLC45A3 GBP4 LPCAT4 RHBDL2 COL12A1 ADGRF1 LIPH RAB27B MDFIC KCNN4 TCN1 LTBP2 MUC5AC SACK1B HHLA2 PRSS22 LEMD1 SNAP25 LDLRAD3 KPNA7 F13A1 PDPN P2RY6 FERMT1 CD80 HSD11B1 NCAM1 CD74 SLC6A20 PADI1 SCUBE2 PKP3 PERP PSCA IQGAP3 ADAM12 PPP1R1A SLC1A3 TMC7 MST1R NGEF RHPN2 SH2D4A DUSP5 RARRES1 CELF3 C6orf132 MN1 JUP TMC5 BIK SLC44A4 TRIM29 PTGIS MKRN2OS C1S VSIG1 LUM EVPL SPDEF TNNT1 VSIG2 FOXL1 TNFSF4 CAPN5 RNF39 GALE VILL S100P GREM1 TRIM54 FUT3 BAIAP2L1
